Paper: PMC9178337
Source: Rummagene, which extracts columns of genes from supplementary tables. Genes are given as human symbols even where the study used another organism, and not in the table's order.

Column: 41392_2022_Article_999.nxml--E3_ligase
Caption: about a dozen PROTACs around the world have entered the clinical development stage (Table **7**)  The summary of protein-degradation drug candidates based on PROTAC technology in the global clinical and IND stages (data source: https://clinicaltrials.gov updated: 3/20/2022)ARERBTKRasGTPaseBRD9IRAK4STAT3EGFR-L858RTRK
Genes (5): VHL, DCAF15, DCAF16, KEAP1, CRBN

Column: 41392_2022_Article_999.nxml--Target
Genes (5): AR, BRD9, STAT3, IRAK4, BTK
